Paper: PMC8159745 (part 1 of 3)
Source: Rummagene, which extracts columns of genes from supplementary tables. Genes are given as human symbols even where the study used another organism, and not in the table's order.

Column: 41380_2020_669_MOESM15_ESM.xlsx-ST11A-Supplementary_Table_S11A_-_NPC_Proteomic_analysis_results_and_correlation_with_module_eigengenes_from_MNPC10_MNeur1_and_MNeur18
Genes (1953): STIP1 RPL8 BLMH PUF60 RAB18 DCLK2 ABCF1 SPTAN1 CIAPIN1 TM9SF3 GALNT2 CLNS1A MOGS FTO TUBA1C HADHB NCAPH EIF3J PRDX3 SRRT RPN2 SETSIP KRT76 GDAP1 SMU1 TIAM1 GATAD2B HSPA6 ZNF93 NAA15 DYNC1H1 PPP4R3A HSP90AA1 CAMK2G RPL9 NUDCD3 NUP88 RAB5C TOMM40 SMIM10L2A PSMA5 TRIM7 NUCLEOLIN SPTBN5 AHCYL1 EIF3H AHCTF1 TYMS ARRB1 ERCC6L2 RPS6 PSMC3 PRKDC RPS23 CAMK2B ITGB1 DNAJA2 ALDH9A1 RNPS1 ATP6V1D COX4I1 H3-3A ATP2A2 RABL6 C8A GAPDH PFAS PPP2R2A NCAPG LIMA1 RPL12 HRAS FUS GNPDA1 AK3 APEH HOMER3 TXLNA LRRC47 VAPA BLM IPO9 GMFB LSM14B P3H4 THUMPD2 RPL35 MAPKAPK3 PPP6R3 AK9 RPL5 SPO11 SRSF7 SLC25A13 DIABLO MAP2K6 ACTG2 HSD17B10 SUGT1 MRPL28 EIF2S3 DNAJA1 EXOSC3 HIF1AN PLIN3 TPT1 VDAC1 CTSD SEPTIN6 ARHGAP17 DDX27 DHX9 HADHA RAD21 ZNF726 SPTBN4 EEF1B2 UBQLN1 GRSF1 EIF4A3 TTBK1 RPL31 PGAM4 DHX15 GRIPAP1 PYGL TAGLN RPL10 ADPRS HSDL2 KIF13B PDIA6 PSMD7 PSMD2 HNRNPDL RAB15 DGKZ HYOU1 RCC1 H2AC21 SMC3 BACC1 CPNE3 SMARCC2 SLC75A1 OTUB1 ELAC2 IFITM1 PLS3 HNRNPC ATP5MG BOLA2 EIF3B SCARB2 NCSTN MYO7A FREM3 DNAJB4 WDPCP P3H2 DDX21 EPHA5 TCERG1 LSM2 NIBAN2 RB1 ILK NSUN2 SAMM50 ZYX DNM1 SEPTIN14 MAML2 GNAI1 MAPRE1 TIGAR SF3B3 DNAJC7 ZNF808 CAP2 EIF4G1 CTCFL PAFAH1B2 POGZ ZFP62 HSPA8 H1-10 AP1B1 GATAD2A EIF1AY PAF1 RCN1 POLD1 DDOST XYLB CAPZA2 HMGB1 CHEK1 IDE UBQLN2 RPS17 ERCC2 SNRPD1 XPOT MYL12B EIF5B NFRKB FANCA MSH2 PSMC2 ACTL6A POLR2B KRT6B RPS28 GLRX3 DCTN1 RPL4 SSR1 PPP2R1B NUP155 APEX1 ZNF207 G3BP2 PRDX4 MDH2 ABCD3 DDX24 MANF PBK AKR1A1 DNHD1 CAP1 CSNK2A2 PKN1 RPL6 RTN3 POLK APOB KRT9 ADSS2 NUP133 SSBP1 PFN1 RBM39 POR BPNT1 GOT1 RBBP4 G6PD EPS8 PHB2 TPM3 RHOC TWF1 RPS11 CSNK2B PABPC3 PCNA RAB32 CHID1 ESD PDXK SPAG7 SFPQ PSMB2 RSPH10B NPM1 THY1 PSMA6 SEPTIN7 ABCE1 DEK UAP1 ACTN1 NAA50 PICALM PGRMC2 FREM2 VAC14 ANP32E AMPD2 FARP1 PSMD8 ACTN2 TIPRL HLTF HNRNPM CIRBP MYL6 LMCD1 RAB4A TJP3 VPS13D SRP54 CSTB HNRNPH3 CXADR TUBB3 DDX39B SEC13 ARL6IP5 CYB5R3 PTBP3 RPL3 RTF1 ZMYM2 HSPA1A CRTAP MYD88 MTHFD1 SRSF3 HDGF CAPZB DKC1 CLTCL1 JUP ALDH18A1 MYO5A DPYSL3 ACTR1A ALDH1B1 GPRC5B RPS20 NAA10 ITGAV RNF213 NCF2 MYL9 UBA1 GYPC ETFA SUCLA2 FDPS TERF2IP BZW1 RFC5 NAP1L4 CLIP2 ACP1 KTN1 ATP5PB NUP98 SNW1 GART GTF2F1 ANXA3 ARPC1B ADH5 PRPF31 DLST FADS2 RPL23 GSS PLCD1 LMNA MXD3 NOS1AP HNRNPR STAT1 UQCRB PPP4C APRT NAGLU SYCP1 NACA PABPC4 TRIM28 CCDC88A RPS12 RGS4 MAT2B ADD3 RSL1D1 MTREX PPIH CYFIP2 ZGRF1 ALDH1A1 TRIOBP FIBCD1 RANBP1 USP39 XPNPEP1 CENPV DCTN2 ARHGAP1 ATP2B1 CDH2 NCKAP1 SNX12 ARL8A KPNB1 IDH2 CSNK1A1L PPP1R12A GFAP TRIP13 LTA4H MCM7 CSRP2 EPM2AIP1 VPS13C LAMA5 IMPDH1 PGAM1 UQCRC2 ACOT7 RCC2 RANBP3 EIF3L TXNDC17 ATP6V1B2 ACTB HNRNPLL VPS16 ACTR3B HSPA13 ACTR3 INPP5B PGK2 RPL26 NOP56 KDM1A KRT84 RAB30 UGDH ARMC9 PPP1CC AASS DDX18 MTCL2 EIF3A CRMP1 CCS GAP43 RUVBL1 SEPTIN8 SAFB LIG4 CBX5 PLOD1 ZNF100 PDCL3 PLD3 BDH2 ACSL3 SLC25A31 CNDP2 CYFIP1 RPL7A NUCB1 MESD DNAH5 PTN CBFB PPP1R7 CALU XPO7 HELLS STXBP5 ATP5PO EEF1A2 DENR HSPA2 ALDOA EIF6 A2M TOMM40L TUBB2A CSK ADAR TLE1 FLOT2 PPP1R14B KRT79 ACO1 GOT2 PSMC5 DNAJB1 KIF6 RPA2 HSPA1L EEF1G SNRNP40 PPP2R5D RBBP7 GET4 TUBB TTYH2 PCNP MSH6 GNG12 DPP3 ATIC SNX1 CBX3 AKT1 PARK7 LUC7L HSPH1 HNRNPH2 FAM184B GSPT1 COPS5 CNTFR CTSB CLUH MAP4 GFER DPYSL5 NUDT4B HSPB1 RAB6A PES1 NSD2 TEX15 PEX19 CHD1 CALM1 PSMB4 CCT8 UBE2V2 ADRM1 MAP2K1 DUT ATAD3A SCCPDH AASDHPPT PSMD5 PPFIBP1 NEDD8 DNM3 PHB1 APP KPNA2 RAD23B SCP2 KRT7 MSI1 BASP1 IDI1 MYL6B KIFBP FRMPD1 GLUD1 MAP3K4 CPOX ANXA5 RPL36A MTMR6 PSMA8 IGF2BP1 DDX50 STOML2 OFD1 PFDN2 PPAT PALM2AKAP2 PRDX6 SNRPA1 LANCL2 CYB5B CDC27 ITPR2 FN1 RPL13A ACO2 RPL37A PABPN1 PNN MAPK3 CARS2 UHRF1 SRSF2 THOP1 DDX5 FKBP4 SELENOH ZNF518B ATP5MF VWF TPI1 KPNA5 AP1M1 SRSF11 MRTO4 ROCK1 SPATS2L NNT ERO1A ARPC1A NAA25 BOD1 KRT31 SMARCD1 PGAM2 ENO3 RAB8A DRG1 SRM CCDC73 EEF1D RRS1 PRPF4 NOP58 DDX6 JAM3 CNN2 SCAMP3 DDX19A ACTR2 PACSIN2 ATP8B1 UBE3A SF3A3 ATPAF2 PALS1 ATP6V1A WDR5 MDH1 TCEA1 CTTN HNRNPUL2 DIS3 ARHGDIA SH2D1B PAK1 SORD PAK2 BICDL2 ATP5ME SSB EIF4H BUD31 APMAP PSMC6 TECR PLXNA3 GAPDHS TKT CHAMP1 WDR19 ERAP1 RAPGEF4 TXNL1 KRT86 FXR1 SLK HSPD1 PGRMC1 GSR SRP14 CAPN2 FSCN1 HNRNPK PANK4 ECH1 PLXNB2 YBX1 USP14 NUDT12 PRPF6 FEN1 NANS CENPE MTA1 RAB1A DYNC2H1 QSOX2 STMN1 EIF2AK2 BROX UBE2L5 PALLD USP49 CLTC RPL7 HDGFL2 SKP1 AIFM1 MARCKSL1 ASNS SNRNP200 FAF2 HSPA9 RAE1 MYO1B RANGAP1 BUB3 ABCF2 PIWIL2 PPP1CA RPS10 DNAJA3 SMC4 CLASP1 CCDC25 TUBB6 SLC7A5 IDH1 COL1A1 PSAP TRAF5 TPM1 RAB5A PAFAH1B1 ETFB SP100 GANAB TNS4 DHX36 CCDC7 BIRC6 HM13 MYH11 RPS14 APPL1 CALB1 CD109 DLAT LDHA INA CFL1 EXOC4 LRRC40 DCX ARPC4 NUP50 PDHB TBC1D1 NBPF6 HMGCS2 MCMBP TTYH1 TLN1 POTEI PPIA RPL22 ACACA PSMD12 DDI2 SHMT2 CRABP1 KPNA6 ARPC2 TAGLN2 GSTP1 ATP5PD RPS3A VSX2 SNRPD3 ETF1 LRPPRC PRDX5 PFDN5 PEBP1 GGH TIA1 UBXN7 SHROOM3 RARS1 SMARCC1 MCM2 SRPK1 QPRT BAZ1A UBA3 EIF5 ISYNA1 YWHAB PAPSS2 RAB3GAP2 CAPRIN1 AKAP12 MT-CO2 SEC22B GRHPR DDX39A TPR PSMB1 HACL2 CRABP2 AP3M1 TBCB PFN2 PREP CSTF2T PKLR PON2 THOC1 MYDGF VKORC1 PITPNA STAB1 PTBP1 MYH13 CD47 CTNNA2 SRI TMED10 ATXN10 ZNF706 HCFC1 CPNE1 SORBS2 KIF23 POLDIP3 SLC25A5 ZNF804B RPLP2 MTG1 PEG10 GGCT HSD17B4 MLEC SRP9 DCTN4 NTMT2 UQCRC1 RPS9 CAMK2D PAPSS1 RMDN3 ASAH1 PRCP PRPF40A YWHAE TLN2 CELF1 RNF40 L1TD1 UBTF GSN AP3B2 PRPH RPL26L1 PAPOLA FBL IFT81 DGKI RERE NONO CFAP58 SLC25A1 CDH4 SYNCRIP GNS HAT1 STAT3 CEP350 CBX1 CDK6 TMEM132B GPS1 SMARCA5 H3C1 DCLK1 PRDX2 SEPTIN11 CTNNB1 EIF4A1 NDC80 SLC25A6 UBE2D3 LSS FAM204A TUBA4A RAB8B GMPPB PFKP BCAP31 FUBP1 CNN3 TANC1 PPP4R2 AP2M1 NQO1 CMYA5 LDHC UBA52 GCN1 MCM6 CDK1 GLB1 DNAJB11 UBE2S PGD PSMB6 TTC1 SEPTIN5 RAB5B PSMD14 APOA2 TSLIG3A SRSF10 STRN NEFM PLAA NUDC ARPC5 HSPA5 GNB1 PSMA1 NAE1 COL3A1 RPS26 SSR4 SCD LUC7L2 DCXR GDI2 TMEM123 SEC23B CCT5 MAK16 NT5DC2 LLGL1 GMPS ATXN2L UNC80 COLGALT1 KIF5C RAB10 TRIM26 KIF11 FKBP5 UBE2V1 PDZRN3 RFTN1 PHF20L1 EPHA2 RPS4X HK1 EFNB1 KRT8 BYSL RAB21 TWF2 ARL3 RBM23 ITPA CNOT3 SPTLC1 SUGP2 SLC2A1 NUMA1 UGGT1 KCTD10 SPARC BLTP3A OPTN PSMB5 P4HB OAT ANXA1 VAPB CTBP1 KLHDC8A CLPP DDX3Y PAIP1 SNX6 EIF3I MYH14 XRCC1 H2AZ2 FDFT1 PGM3 TARDBP PSMD13 RIC8A QDPR USO1 DNAI7 PFDN4 XIRP2 DOCK7 IRF2BPL PKM RTCB LONP1 DBNL UBE2M SLC25A3 SH3PXD2B NSFL1C KCNH5 ACTN4 SRSF1 ARL6IP4 NDUFS2 VTI1B NUDCD1 CASP8AP2 FARSA TSFM RO60 MECP2 NPEPPS CSE1L RPA1 SRR COPS4 DARS1 DPYSL2 RAB2B FRAS1 SNRPE GTF2I CTNND1 UBA2 SAMD9L RPL30 CNP PPA1 PWWP3B SLC3A2 TUBB8 COL1A2 QRICH1 HNRNPF RBM14 AARSD1 DNMT1 NDUFV1 RRBP1 RDX EIF2B3 FAM47A HMGA2 DNM1L USP35 DDX1 PSMD4 GET3 EPB41L2 MSN HNRNPAB NCAPD2 FARSB DDX17 OLA1 ATP5F1A CARS1 KIF5B ALDH2 PDE4DIP MCM5 TRIO SMC2 TP53BP1 ORC1 PRKCSH SLC2A3 ATP5F1B PEPD ABAT SEC61B CSNK2A1 NDUFB11 CLIC4 MAP2 YWHAQ TRIM2 ANP32B NES ANP32A RPLP0 GLE1 CANX EPRS1 NUP107 KRT5 RPS27 HNRNPU LMO7 KIF5A NVL GALE GNAO1 MVK DHCR24 SEC24C COPB2 NOL6 KRT17 EXOSC6 VCL ZNF512 PKN2 NT5DC1 CD276 AP1M2 COBLL1 RPL32 TMSB4X SET RAP1GDS1 EIF4G2 RPS3 TBCA FABP7 STRBP ANXA2 PSMB3 AP1G1 PLEC PARVA SH3BGRL PRMT1 PSPC1 CROCC RPL19 PCLO RAB11B VDAC2 ST13 UBN2 FH RPL29 ERLIN2 SRSF8 HNRNPA1 WDR87 XRCC6 NDUFS4 PRPF8 FKBP10 ARF5 KRT2 CDH23 SNX3 SAE1 FDXR FRMD4B COL14A1 RFC1 TIMM13 NTMT1 U2SURP VARS1 EIF3M FAU SEL1L CDC50A EIF3E CPNE5 RPL10A KRT19 HSPA4L PDCD4 RPL14 RBMX ADD1 TUBB1 ZNF428 DLD HNRNPL RAC1 SRGAP2 ALYREF VASP ATP5F1C PARP1 SMARCA2 GPX4 JPT2 NXN CPSF7 HP1BP3 ADAM9 HNRNPD ZC3H7B UPP1 VPS29 AIMP1 BRK1 H2BC17 COL6A2 VPS26A LMNB1 PDAP1 SEH1L ACSS2 NARS1 MAP3K15 UBE2I CD244 IQGAP1 ADK CKAP4 THRAP3 TXNDC5 LMNB2 SAR1A ATP1A3 LPP RRAGB RAI14 AP2B1 BCLAF1 EPHX1 KCNT1 GSK3B DNM2 COPB1 ALDH7A1 NELFE BCOR SERBP1 CTBP2 RACK1 VEPH1 PNP NUTF2 MCM4 PPP5C XPO5 HNRNPA2B1 AARS1 MIDEAS CAPN1 ATP1B1 UGP2 MACROH2A1 MAD2L1 MROH2A AK2 PIEZO1 RAB13 PSME1 SAP30BP GNAI3 BLTP1 DYNC1LI1 KL HMGB2 AKT2 UCHL1 EHD4 KPNA3 PTBP2 MPHOSPH8 STYX FERMT2 EMC2 CACYBP H1-2 TALDO1 ENAH NOP2 KRT32 COL6A3 SFXN1 TBC1D24 CSDE1 MYCBP2 GRPEL1 ARPC3 PSME3 SPATS2 CCT7 RAB9A OXSR1 EP300 RANBP6 RANBP2 CASP3 CHMP5 ARHGEF2 PRKAR2A TRAP1 CNOT12 SQLE SEC23A SMARCB1 KIF4A EMD SERPINB6 KARS1 HSPA4 CALR TBCC HNRNPUL1 SRP72 TRA2B EWSR1 DNAJC8 TMEM109 NASP EIF2A PRKAR1A ATP2B3 ATP1A1 EEF2 TOP2A BTF3 SNRPN FKBP1A RPS6KA3 YWHAZ RPN1 PQBP1 FKBP14 PLCG1 PRKRA CCAR2 RSAD2 IGF2BP2 SDCBP GATM CHCHD3 GLO1 KDM5C BFSP1 MAPK1 DPYSL4 CLPX MTHFD1L MYRF PPP2R5C SRPRA SMARCA1 PPP6C TCP1 PPM1A GNAS IST1 SUPT16H H2AC20 KRT75 P4HA2 YAP1 CCT2 FLNA LSM5 PSMC4 FBLL1 ECHS1 NME1 ACAT2 PPME1 SARNP TF EPN1 FTSJ3 CTNNA1 ALB ILF2 HDAC1 CCN2 DNAJC10 MTA2 PGM1 PDLIM5 TES LAP3 NOVA2 RALB ACLY CCT3 TSN FLNB CCT6B TSLIG3B POFUT1 RABEP1 RRM2 H3-5 PAICS KRT10 DYNLL2 PFKM PNMA2 HNRNPA3 TTLL12 EHD1 LAMP2 NOLC1 ANXA7 AHSA1 TMEM43 DSTN ACAT1 NSDHL RPS18 RPL13 MACROH2A2 NPLOC4 NMT1 HK2 NDUFA12 HSP90B1 TAX1BP3 IMMT CS EPB41 RCN2 ARFIP1 ADO SUCLG1 HDHD5 DBN1 PPIB CPAP PDCD6IP HERC2 PCBP2 VCP TPM2 HMGB3 BZW2 H1-5 POGLUT2 SMARCA4 ATP2A1 TMTC3 GDI1 DYNLL1 TXNRD1 NME2 NUDT3 PMPCB SF3A1 ILF3 RAB33A COPS6 MYG1 ELAVL1 CUL3 MOB1B MYH9 JAK1 PAFAH1B3 FLOT1 CORO1B NEFH TPH2 SNRNP70 CASP6 PPP2R1A STK10 YARS1 CNTRL CBR1 PYM1 PDHA1 VAT1 SCRN1 CD44 TPM4 HMGCS1 PGM2 HPRT1 PCBP1 IMPDH2 RBM25 GOLGB1 CKAP5 CHMP3 SWT1 STX12 CHD4 MVD CLIC1 DAD1 FAT4 RAPGEF1 ASMTL RHOA ACADVL MAP1B PDIA3 PDLIM7 SOD1 MOB4 RUVBL2 PRP4K STRAP AP2A1 MIF STRN3 FIGNL1 SEC61A1 ATP6V1G1 BAZ1B PPP1R9A CRKL SNX4 ZZEF1 LDHB CMPK1 GPD2 SAFB2 ATP1A2 CORO1C BANF1 FAM50A SGTA PSMA2 SPTB MCM3 RAB3D RANBP9 CNTNAP1 RBP1 GOLGA3 NUGGC SPTBN1 VPS4A XPO1 CKB ARHGEF1 RPS5 MEST ARCN1 ATP2A3 NBPF9 CCDC180 JMJD6 SMC1A RPL36 RLF CHTOP PTGR1 CDC42 HARS1 RPL21 RPLP1 WARS1 UBE2Z HSPBP1 TUBB4B RAP1B CPNE7 IPO5 RPS27A CALD1 SRPRB HARS2 FXR2 BOD1L1 RHOG GNG2 NUF2 CCT6A LMAN1 SF3B1 CADPS DDRGK1 RBM42 CFDP1 LAMB1 POLR2G CCDC50 PTPA HSD17B12 UBA6 IGF2BP3 OXSM USP5 WDR1 PRXL2A ANXA6 RFC3 PPM1G M6PR YWHAH YKT6 MALT1 PRDX1 PPIL1 LRRC10B HNRNPH1 SEPHS1 KLC1 EXOSC7 HACD3 GNAI2 H1-3 RPL23A U2AF2 GLRX5 GTPBP1 CFL2 PPP2CB COPA SIRAL1 KRT6A HSPE1 RAB2A UBE2K RNASEH2A NUP93 EIF3D PGK1 RASGRF2 WDR82 CSTF3 PRPSAP2 CRYBG3 RPS2 RPS16 G3BP1 TAGLN3 AKT3 GNB2 H2BC15 DCD SMNDC1 SACS PA2G4 PROB1 RTN4 GLUD2 AIMP2 RAB37 ESYT1 STX7 CCNB3 CCNP AHCY TOP1 GSTO1 MATR3 SMS STMN2 EZR NAP1L1 RRM1 RPL11 NDUFA13 EIF2S1 RBM8A LAMC1 COL2A1 RAB14 ETHE1 CEP290 LCP1 SGSM3 RNF20 ACADM KHSRP PHF7 RDH11 CYCS KIF2A ACAA2 SNRPD2 TMEM33 ARF4 MTAP CCNK KLC4 H1-4 DUSP3 KPNA1 PRKCA AP2A2 RPS13 DYNC1I2 STK3 TUFM RNH1 CIAO1 DAPK3 POTEE SPEG UBXN4 TARS1 DDX42 PTMS PFKL KRT12 RPS8 VDAC3 RPL24 EIF2B4 SEC63 COL28A1 SUPT5H FLNC MBP MAT2A NCBP1 STK39 PDIA4 DDAH1 USP8 EIF5A EIF3F GTF2E1 SRP68 CRYZ RPS19 CAND1 LRRC59 CDC5L HDLBP PITPNB XRN2 CAPZA1 NUCKS1 TMPO TUBAL3 SF1 RPL18 SEPTIN9 HSP90AB1 HNRNPA0 NIPSNAP1 KYAT3 NSF PSMD1 TUBB4A RP1 EIF3CL PLOD3 PHGDH PSMB7 NUP62 ADCY10 MYH10 TOP2B RPL17 VAT1L UBQLN4 RC3H1 RPL15 TPD52L2 EIF2S2 CYRIB MAGED2 ATP6V1B1 CPNE2 VPS35 PYGB EBNA1BP2 EIF4E CPSF6 DDAH2 DIP2A KRT14 ZFYVE1 DNAH17 SCAP OCIAD1 RPL18A EIF4A2 CHLSN TUBB2B MAST3 PSMA4 EEA1 LRRK2 GNAT1 ZFYVE19 CUX1 UBE4B PIWIL4 FMN2 SF3B6 FAT2 RBM12 ZNF148 HOXA9 KRT16 H4C1 ENO2 NEFL FKBP3 KHDRBS1 SDCCAG8 DSG2 DDX3X ARF3 SF3B4 RTRAF COPG1 RAB7A CD99 EFTUD2 DDX23 PRMT5 SF3B2 SND1 ARHGEF18 USP25 COL6A1 PTK2 SH3GL1 MPHOSPH9 CHORDC1 RPS4Y1 FASN QKI AKR1B1 KRT1 RPL27 FUBP3 CMAS VPS13B CTPS1 L3MBTL4 SLC25A4 CCDC186 MYL1 RPL27A IPO4 AKAP8 GPI CSTF2 SLC25A24 HDAC2 TIAL1 WDR31 YWHAG EIF3G XRCC5 IFT25 CFAP20 BCAT1 RAB1B GLOD4 RIF1 RUNX3 SRRM1 DOCK5 NDUFS1 COPS3 GPC4 CEP170 NXF1 VIM RPL28 PHF6 ARL1 PPM1F KRT27 RAN HADH PBX2 CDC37 GFPT1 TUBA4B COTL1 GTF3C4 CAT ZNF24 MFN2 ENO1 TUBA3D KCTD12 ZMPSTE24 ACTN3 ZC3HAV1 AP3B1 TFG PSMC1 PSMD11 RBM4 DECR1 PGLS MAP7D1 PSMA7 MARCKS DYNC1LI2 ERLIN1 RPL34 PTGES3 TMEM165 GLG1 BAX HBS1L DES KIF9 CYP51A1 CHMP4B NLN ATP2B4 SERPINH1 VWA8 ORC2 SSRP1 TMOD3 RAB39A API5 CAD P3H1 DYNLT1 SRSF9 PSMD6 NUP54 SMG1 SUB1 PSMD3 ATP6V1H IARS1 PSIP1 NAPA RORC OGA PRPS1 NBEAL2 CAMK2A P4HA1 KPNA4 TNPO1 NAA16 BCL2L13 CCT4 COPG2 BSG MAPK8 ROCK2 TAF15 ALDOC GIPC1 COPE PRPF19 IPO7 CCAR1 TOR1A LARS1 SURF4 ERP29 C1QBP KRT18 ASAP2 MAP2K5 RPSA YBX3 RPL10L PSAT1 ZNF273 LASP1 ME2 RPS7 NLE1 ACTBL2 PABPC1 KLC2 H3C15 COL12A1 RALY UQCRFS1 OSBP RPS15 HMGN5 RPS24 DNAJC9 DDB1

Column: 41380_2020_669_MOESM15_ESM.xlsx-ST11B-Supplementary_Table_S11B_-_Upstream_regulators_of_MNeur1-turquoise
Genes (94): GLDN RPS6KA1 WSB1 SRY RBFOX1 TCHP ADTRP RGS9 NMNAT1 SAMD4B IGF2R THRA MFNG IL18BP POU3F2 AIP NRCAM PLA2G5 SALL1 EN2 RGS11 DIO2 UGCG SNAI1 M6PR CHGB STARD4 CHD4 RANBP9 ATN1 ERF FBXO3 PDIA3 CNMD PSEN1 PINK1 SYTL4 PLD2 GBA1 PLXND1 ADORA2A GABRD APP MAPT SOX10 TRPM2 IL7R HNRNPA2B1 SUB1 SMYD2 GRIA4 CREB1 KCNA1 CDK11B UCN3 NONO GATA2 DIO3 ZSCAN21 POU4F1 FKBP10 EWSR1 NCKAP1L SGK1 ESR2 ZFP36L1 REST SPTBN4 OPN4 ADAMTS9 RFNG EN1 MPP3 TET3 CLDN7 BARX1 HTT ETF1 DMD COMMD1 SNCA SEMA4A PHF21A NNMT CLEC16A FFAR3 RGS7 FMR1 SLC16A2 SLCO1C1 CYP4F2 KCNK9 PIK3C2A GAL3ST1

Column: 41380_2020_669_MOESM15_ESM.xlsx-ST11C-Supplementary_Table_S11C_-_Upstream_regulators_of_MNeur18-purple
Genes (31): MBD1 MYC CUL3 RPLP2 FILIP1 CXCL13 KDM4C CST5 RPL12 CTNNA1 CXCL2 LSM1 MRTFB TRPC4AP ARFGEF2 CD40LG CLCN7 TSC1 RPS5 PIP5K1B KITLG ATF4 MAX RECQL5 RPL35A EEF1D SOST FES POU2F2 PIP5K1C KLHL42

Column: 41380_2020_669_MOESM16_ESM.xlsx-ST12A-Unnamed_5
Genes (2399): PRSS38 ABCC4 NF1 DNAH5 RFX2 LRRK1 FAP DAB1 DDX5 TKTL2 RFX7 ITGA8 ATP8B1 NDNF PDS5A RIC3 DYNC1H1 ADCY9 NCOR2 PAPSS2 FGD5 NUP210 JPH3 NUTM1 MED13L JAKMIP1 FAM81B PRDM7 SMC5 ELOVL1 TUBG1 SNCAIP GNB5 SPRED1 GABRB3 DGAT1 UNC80 DOCK7 ITPR3 RIPOR1 GRM6 ARHGEF10L NTRK2 NUDCD1 HAPSTR1 TRMO PTPRF ZC3H4 PWWP2A OR10J1 TUBB4B ZNF319 GLCCI1 CABP5 TROAP ZXDC EIF3B GPSM1 MTMR12 TSPOAP1 CTNND2 ARID5B ARID1B MEMO1 MARK2 ZNF555 EXT1 SPTA1 STK31 JADE2 PRKDC HACD3 PTPN14 LPP ITPRIPL1 DKK1 GRIA1 MARF1 LRRC4 SPTBN2 RNPEPL1 ACAD10 OR6C3 LAMB2 ADAM2 ARHGAP5 ULK1 CNTN1 PTPRU ZNF112 NAA15 SVIL MOB3C FRY DNMBP BEST3 WDR75 CSMD1 TDRD10 BSN TRIP12 STAT5A EID1 TMEM100 NIBAN2 USP24 RPL21 TRIM55 VCP RSU1 CDC42BPB HDC NXPE2 LGR5 NIPAL2 ZNF445 NR2F1 VWA2 MBD3 MTCL3 MSH3 PHF8 MFN1 AMPD2 TRIP11 ATAD3B ACOX3 ALDH5A1 MYO5C SAMD8 HTT KCNMA1 OPLAH CUX2 GFM2 SLC23A1 PSD3 ZC3H12B FAT1 MED13 NLRP3 PER2 XPO1 GIGYF1 THSD7A CSF2RB NT5DC2 YTHDC2 CRIM1 CBFA2T2 VSX2 AP3D1 RHPN2 STAT2 OR13F1 EXPH5 FAF2 LAMB4 EIF3H NTN1 DNAJB9 FZD10 MIB1 SC5D RC3H1 PFKFB1 FER1L6 NOL10 TMED7-TICAM2 CDH24 AHNAK CERT1 TNIK CRACDL ACIN1 PDSS2 MKS1 SPAG9 MYO1H STXBP1 ERCC6 FOXK2 SULF2 PPP2R5D PCTP FNBP1L TRPV4 BRAF ABCG1 SRM TPH1 CSF1 PEPD WDR33 RECQL5 HMGCS2 CERS4 SEC24A ABCA12 ZMYND8 ARHGAP21 RBM14 NCAPH RCOR2 DDX50 HECTD1 GSKIP TUBGCP2 CTNNB1 GEMIN2 SEPTIN9 HCN4 APOL4 AGO3 RFX3 CSNK1D BNC1 RICTOR RNF141 ACTB GGT7 P4HA2 DVL3 CRTC3 AGMO RAMP3 MSH5 CLUH CHD3 PROKR2 ZFYVE9 SLC6A7 PRORP ANKFY1 CACNA1B NRAP SV2A DDB1 LGALS3BP KLHDC10 PTGFRN TBC1D1 ABCB11 HMGCR PLA2G7 LRRTM3 DTYMK DST LTN1 KPNA1 LAMA3 TMC4 RUFY3 UTP25 CDAN1 PTPRN2 RTN4RL1 TRAK1 ONECUT1 HYCC1 SLC6A17 MAP2K5 SLCO1C1 TMEM258 ARF6 SLC4A5 TMC5 PPP6R2 TSSC4 COQ8B DNTT SPEN MAP3K10 FKBP6 PNISR SUPT16H BYSL GCOM1 DMBX1 ZBTB39 MAP3K20 ROBO4 ZMYND11 ASB1 ZNF804A RGMA SPATA20 MOV10 CRLF2 SPON2 AKAP9 CLCA2 ARX SLC67A1 ZNF596 IPMK ROBO3 PRKCB EHD2 DZANK1 SH3RF3 SUGP1 DESI2 RETN ADGRV1 LNX1 MAN2A1 NAV2 ZDHHC2 EIF4G1 VPS13D TRPV5 ICAM2 HELZ2 FAT2 SPRR1A HERC2 GOLGA4 PGM2 PPP2R5A CSAD VAMP2 SORCS1 PIEZO1 TFEB BCL2L14 SPAST STK10 EPHX2 UNC5D TXNRD1 USH2A PRPS1L1 DLEC1 CDH13 PUF60 ADPRM SCN2A EDNRB TMEM171 TMX1 IL20RB DXO DCAF1 STT3A MED24 SSRP1 THBS3 RUVBL1 SET TMEM94 RNF25 APEX2 SLC16A5 SLC6A12 WDR26 CP SGSM1 LARP1 PRPF40A MLPH LCOR MAP2K3 SNX5 SESN2 SNAPC3 TPSG1 ATP6V1A DNMT3A PHOX2B FBXO11 RAPGEF2 FBXW11 PRDM9 MBTD1 TBR1 A2ML1 CLIP2 FBLIM1 PHF2 BLTP1 KANSL2 ITSN1 FGD3 LBP TM9SF4 TPBG BTRC ANKRD11 HIVEP1 RCE1 POGLUT1 PKM UBTD2 CDC42BPA PM20D1 LPCAT3 RETREG3 EIF3G IKZF2 AP1S2 PTPRG IGSF5 TUBGCP4 GCN1 UBAC1 TBC1D2 HABP2 MACC1 DENND2C MYOCD MMS22L GRIK5 UPF3A NDST2 PIP5K1A REEP2 ITPR1 HMGB4 MRGPRX2 CYP27C1 NCKAP1 LIMK1 ZNF318 ALDH3A1 ZNF493 LAMB3 P2RX7 KDM5B STAM OR6C6 TTC21A ZNF133 CDC7 FAT4 OGDH CDON ADGRB3 FERMT1 GCLC TET2 ZNF286A SEMA5A KCNH1 UNC13A GAK PBX2 CDCA7L RTCB NACA NOTCH1 FOXG1 ADRM1 PLCG2 KLHL6 RIT2 HSPA4 ZNF830 RANBP9 OSBPL3 MTFR1 GNRHR HSPB2 COG1 VAV2 SAMSN1 BAZ1B TCF3 NRXN1 ZFP64 EIF2B5 BTBD2 OR1D2 SLC5A1 MINDY2 TBL3 TAOK3 TGM3 RRP12 NRIP1 TBC1D31 PDIA4 RHEBL1 BIRC6 DOHH NSD1 ST3GAL3 COL5A2 RBBP5 DPP3 PTPRZ1 SCN3A MSH6 PRPF6 MAML3 IL20RA CIC NAA38 BRD8 QSER1 USP5 GRIK1 MRPS27 SUPT3H ZNF407 METTL16 KCNJ3 LLGL2 CTCF CHD4 ARHGAP4 TACC2 NUP133 SCN11A SF3B2 UEVLD ADSL TTLL2 SYNE1 PABPC1 CCDC120 PROS1 PHF19 ARHGAP26 DNAJB11 OTUD4 MASP1 SLC24A3 CAMSAP1 SESN1 GTF3C2 SLC52A2 INSR BCAR3 EXT2 ARHGAP44 HADHB SLC4A8 PDIA2 NCKAP5 PTPRB KCTD3 MTMR2 ACTN1 YIF1A TBX18 TRIO GOLGB1 EP300 GLUD1 MTNR1B UNC79 AASS VPS53 CIT SLC16A13 CCDC68 ALDH18A1 ATP2A1 USP9X KIF21A HSP90AA1 AGO1 GTF2IRD1 MYB NDUFA13 CCDC88C FRMD3 NFYA SETD5 TSGA13 IGFN1 AFAP1 RNF123 TTC17 CRTC1 UBR3 GPN1 EML5 XPO5 QTRT2 CCT6A MAP1B MYO1C LRRC40 SV2C PCDHA2 CAPN15 NUP214 BRD2 ZNF76 TENM1 UBN1 MAGI1 XRN1 HACE1 RABL6 DSCAML1 ZNF320 CCNB3 PLXND1 SPTBN5 TCF12 CNOT1 AOC3 WDR19 EXOC5 IQCC PRDM4 ZNF215 PHKA2 ADCY8 TDP1 ADGRG4 PAPOLA HEY1 PRICKLE3 MYO15A MAP7 LIMCH1 COPG1 RORA ITGB7 MED23 ANO6 PIAS1 PLOD2 PLEKHA8 GRK3 NUB1 ZNF20 OGT INIP ACHE TMPRSS15 COLEC12 SLC20A1 ZNF492 ITK GLI3 STRN3 DUS1L IL33R CLCN7 RBM26 WAC ABI3BP LRFN5 ATP4A SLC16A10 GLP1R KRTAP9-3 ZYG11A PTGES2 TENM2 PNPLA7 PTCH1 CLP1 PLCD4 TAF6 CUL9 GPLD1 CYP4F12 MYNN UGP2 NFKBIL1 TBC1D22B HECTD4 LARP4B ENPP5 LRPPRC SGIP1 DHPS PPARGC1B SPATA31D1 TCF7L2 ALS2 NEK2 SLC4A10 HPS6 HNRNPD CPLANE1 VWF GPBP1 TECRL CIMIP2C CREBL2 CSNK1G3 SUSD4 SEMA6A LMX1A UBXN6 PLXNB1 SMPD4 EIF4G2 RANBP2 KIRREL3 MTERF4 GNAI1 CSRNP2 SEC24D MAP4 GNPTG GNA14 TP53BP1 CHL1 RORB EFR3A ARMC1 LTBP3 SLC6A13 CST9 ACRBP NDRG4 AP2S1 RPL26L1 ST14 ZNF786 SIGLEC1 CACNA1D DNMT1 COP1 ABL1 GLI1 NOS1 ZFAT UBAP2L POLR1C ITGA2B SIPA1 MNS1 SRD5A3 KLHL25 ECE2 TRPC4 MYH9 USP8 MAP2K1 RNF31 MYO5A ACER2 VIL1 ATIC MRFAP1 CPA4 NFASC RAPGEF4 CERS2 ATG2B ZNHIT6 TECTA SYNGAP1 TERF2 ITPRID1 RAD54L2 MTMR6 CHD6 CLASRP VPS35 DTNB SIX2 LAMC2 TBCK BRPF1 RHBDF2 ZNF106 FOXD3 ZBED8 HOXA5 PKHD1 MIA3 HADHA RIN2 MAP2 DIS3L2 FBN1 RYR2 ABCB9 UBE3C CYP2A13 UCMA NDUFA12 PEX5L LPA SLC5A5 MUC6 ZNF559 KRT25 FABP4 STRN PPP1R13B TTN SHCBP1 LETMD1 CUL1 CCR7 DENND10 DLGAP3 OR1A2 TLE4 IGSF10 LY6G6F SDHA PITPNM2 MMP3 GRAMD1C LNX2 SMAD2 ALK GORAB PSMB4 PDLIM1 HMBS SENP6 PPL BLTP2 ZKSCAN4 CACNA2D1 CTSB BRF1 CEP295 FN1 MAPK4 ANKRD13B TRIP4 AK1 KRABD2 VPS13B RAD9B EP400 NUP188 POGK MAST3 MTCL1 EPN2 KCNH8 SHMT2 CLNK RPS6KA3 AGK CNOT3 FAM161B CCDC18 MAU2 COBLL1 SPG11 ZNF253 EYA1 LRP6 C3orf52 SRSF11 MAPK3 TNRC6B AKAP1 EMD NCOA1 TOMM70 RALGAPA1 PUSL1 APAF1 ANKRD34B ATXN2 U2AF1 CCDC158 HRH2 RYR3 ADAMTSL1 LTK ARMH3 ADAM10 SLX4 ZNF335 SLC6A5 GRIN2B RGS5 LTF OBSCN CCT6B USP49 INTS6 KRT34 TNKS DNAAF1 ANKRD17 NEB GATA4 ADAMTS10 GAREM1 WWC2 BCL11A POLR2A NLGN3 DDR2 KIAA0232 SNX29 CLCN3 ABCG4 SARM1 MAPK13 PCDH1 ESYT2 RPH3A ATOSA ATP1B1 ADCY5 CHMP1A ELFN2 DCHS2 GRIK4 ZNF311 DNAH2 DOT1L C2CD3 EFCAB8 SRPK2 TSR2 ABTB3 PSD4 RNF213 ASL DPP6 DOCK1 C14orf93 DYSF PKN1 SCRIB AKR1D1 IL27 HGF IL6R CPAMD8 PUM1 KMT5B ATRX PHKB CCDC57 PCDH7 ZNF384 SIN3A ERP44 SLC25A26 RBM48 MOCOS ECM1 POU6F1 UBB CRYBG1 PTPRJ PTCD3 MLF2 PEAR1 KIF6 CHD8 TLK2 BRWD3 NDUFV3 MRPL50 CNTN6 TNXB NLRX1 RBM3 DMXL2 SRRM3 MYOM3 EMC3 BAZ2B UBE2N UVSSA HSD17B2 ITGAV RAN PTK7 WHR1 PCDHB4 CHRND HERC1 PAPOLG RANBP3L TLK1 DENND4A COBL DLX4 UGGT2 MAPK8 PTGES3L-AARSD1 PPARD MPO STXBP5 NOM1 UBAP2 ADAMTS7 SPINDOC EGR3 DICER1 SLC12A3 NEFH TRAPPC9 HK2 NDUFB2 PDXDC1 STRIP2 TRPM6 TRDMT1 TRRAP CFAP52 TRAM1L1 SLC17A6 ZNF638 KLK9 ANK3 MTR AP3B2 DCLRE1C PBRM1 KPRP WFIKKN2 WRNIP1 ARPP21 TATDN2 ST13 ZAP70 MROH2B EIF4A1 DPYSL2 MAJIN CACHD1 ZFR2 POGZ ELAVL3 SWAP70 UBN2 DAP3 UBA6 EPHB2 MFSD12 RETREG2 TET1 LDB1 DNAH9 ABR UTP14A ZCCHC24 SHPRH NCAN EVL NDRG3 VPS54 CPSF2 TXLNG SEMA5B CSNK2A1 PPRC1 ELSPBP1 TRPM2 SGSM3 MYBPC1 FPR3 CRIP3 NUDT16L1 TNFRSF19 GABRB2 PERP SCARB2 GNAS MOGS PRKD1 TUSC2 MMAB GK5 CELSR1 GZMM DDX25 AHDC1 GIMAP8 SIK3 WDR55 SBF2 CCHCR1 PPP2R1B GLIS1 DCLK1 RAD51D NAV3 CAT PNPLA6 ADSS2 OAF ALDH1L1 RNF6 ATP13A1 BLK WDR4 DSG2 CCNT2 SSH1 PLXNA1 EVPL SDC3 TMEM170B TXNL1 NUMA1 ETHE1 GABRA1 CEP128 CENATAC DGAT2L6 TSSK2 UBE4A DTX1 AGAP1 MMP21 ATG14 RIMS2 ANPEP GPCPD1 EDRF1 CFAP43 AFG2A SCCPDH CHD7 MCPH1 ITIH1 CCNB1 ALOX12 MUC5B GATAD2A MVK CEBPG PSMD3 HCN2 CR1L SLITRK5 SLFN5 VEZF1 ARHGAP30 ROS1 GIGYF2 POU4F3 PFAS PDCD4 AADAC OR10Z1 SUDS3 DMPK CYP3A5 ALMS1 PRLH SLC30A9 SERPINC1 RIPOR2 UTP14C CDK13 ALKBH3 THSD4 ZRANB3 GPC5 SV2B TLL1 SETBP1 NR3C2 CEP350 TPR SP3 CNKSR3 KCNT2 IRF2BPL GCNT2 SMAD5 DNA2 MTUS1 DNAJB6 PCNX1 AKIRIN2 KDM6B ENOX2 NUDT16 WSCD1 SMYD1 KAZN PC SCNN1D CDC73 BTAF1 FOXP1 ERGIC3 SLC22A11 ZMIZ2 DGKD RRBP1 SMARCA5 MMRN1 KCNC1 PREX2 DIAPH1 LRP2 H4C8 KLF17 SMC1A TRAF7 SNTG1 SMPD1 MBD5 CPT1C SND1 SMG5 ADD3 VARS1 NSUN7 TBX4 WDR37 MRS2 MDP1 EPRS1 ZNF774 LCN10 HEG1 EMILIN1 UBR2 HNRNPUL1 LAMA4 REST COL26A1 ZNF681 TMEM39B DCX MBD4 THAP9 RNF214 ZNF235 RPS6KL1 PELI1 STAG3 CARMIL2 KDM4A CACNA1H SERAC1 PRKCA PGA5 ILF2 ERN2 TRPM7 USP30 TRIM9 PUS7 ASXL3 UBR5 SPICE1 C1QTNF4 ITIH3 MRPL54 ATP1A4 PXDN SPAG17 CNOT4 RPS6KA1 COL12A1 TIMCC SLC16A9 GMPPB ZNF777 PTPRM PCCB SLC4A2 ZSWIM8 PCM1 CABIN1 DOCK4 VPS13A PDCD11 STAU2 MYH10 ZBTB49 TAF2 DAPK1 STARD9 CFAP57 NDUFA8 HLA-E PGS1 ATP11C SLC1A4 RPL35 NR1I2 SCG2 SLC25A43 ADAM18 VPS8 PDZD2 AQR NFIB APBB1 ATP8B2 DLG2 KLHL21 USP45 KIF3C CARS1 KMT2A CACNA2D3 MICAL2 ZNF366 ABCA7 OR6M1 ZNF462 UGGT1 PKDREJ CRY2 PXDNL TUBA1A RPF1 SFPQ LZTR1 DOP1B SLC35C1 RUSC2 NXPE4 SMURF1 LRRC10 RMDN3 DYTN PHF21A GSK3B FAM133B NEK10 MCM6 PSME3IP1 DMTN ARHGAP12 TWF1 KNL1 HECW2 ZNF526 ZNF185 BIRC3 TSC2 ZNF799 KLHL14 OBSL1 ATP10B KMT2E ZC3H11A PBX4 SLC34A1 DNAH7 CAPRIN2 TNS2 SLC6A3 RYR1 TBL1XR1 RPL14 RFX8 CAMK2A AGO4 GNPTAB EEF2 ASB15 FBH1 TSEN34 SLC8A2 NDUFAF6 MYO7B KDM4B DPYSL5 ZNF648 HID1 GALNT9 CREBBP RFC5 DCAF11 DOCK5 IFT172 ARMC12 SBSN SYT14 AKT2 STXBP3 ADGRB1 TRMT44 CUL3 OXA1L TUT1 PDE1B SYT1 CAMK4 HEPACAM GNB2 PIK3CG BCLAF3 TRIM37 DIS3 DYRK1A YIPF5 PAFAH1B2 MAGEE1 TIAL1 TOP3B PCLO PLAT RBMS3 IQUB EPC1 BAZ1A DNAJC27 MINK1 TRAPPC11 SLC17A1 SMARCC2 ASH1L ASZ1 KCNJ15 PIK3R4 RAB2A U2SURP XRN2 ACACB SLC30A6 YWHAG NCOR1 ITSN2 PKD2L1 TEFM CCAR2 OSBPL8 OR2T3 ZNF644 ZNF780A ZC3H14 MCAM MAPK8IP3 GLOD4 TNFRSF8 CACNA1I CNN1 WDR45 FNDC3B DUSP3 GIT2 GFPT2 BPNT1 CA7 CARD10 SNAPIN NFIC G6PD MYH11 SELENBP1 PTK2B MADD COL7A1 EPHA7 CAMK2B CRHR1 SH2D3C FIP1L1 ANGPT2 TAF1 TTLL9 SMARCA4 PRCP ALPK3 APOB LPCAT4 C11orf42 MAP6D1 NAA40 CA3 CHD5 DPY19L3 CEP162 DHCR7 RHOBTB2 ORC4 KAT2B EFNA2 LIG3 DENND5B ADNP PPIP5K2 RERE RBM12 MEF2D KRT82 ZNF750 NFXL1 BICRAL CBLN3 SPOCK3 CDH23 FGR TMF1 PARP12 SKOR1 TSLIG3B PLEKHG1 GMPPA ADAM22 CCNI CPXM1 VCPIP1 PRDX4 IAH1 ASNSD1 RIC8A P2RX2 TRIM46 FSHB UIMC1 SNX25 VSIG8 ARHGEF11 YLPM1 CPA3 MANBA DHX37 GAPVD1 ACP2 GTF3C1 SRGAP3 ANKRD44 MXD4 CHRM1 CNNM2 ADAM23 DDX1 MRPS5 AHNAK2 PI4K2A FBXW9 SRRM2 NTN5 TRIM23 ZNF804B RSPH4A XKR6 HSPA12A ARHGEF2 NACC1 PBX1 CACNA1C NLGN1 MGAT4C GORASP2 SYNE2 KRT16 HACD1 KRABD3 NISCH SHANK3 CPEB2 ANO3 DMAP1 RANBP17 CYRIA NUP93 SEPTIN10 CRYZL1 SLC24A1 CWF19L2 ZBTB40 PLEKHA4 NTNG1 PDGFD RALGAPB DENND6A TEX10 SEMA4G MRTFB DLL1 SDK1 B9D1 S100A1 PSME4 SLC29A1 MDM2 HMGXB3 DCLRE1B ZFPM2 PCSK2 HDGFL2 CPA1 PRPF39 GLRA2 TAF4 MYO1E SP7 CACNA1G ARFGAP2 FBXO38 SYNPR TCF4 CDC123 ANGPTL4 CYP17A1 ELAVL2 OLFML2B LRP1 ZBBX MSL2 BCL2L11 PNPLA8 DENND5A DIDO1 TENT4B CD248 ETV1 SH2B1 GUCY2F MRRF BECN1 CHRNG SCUBE2 PRPF8 STK36 ARHGEF16 DOCK10 TGM1 PARN USP15 TBK1 NT5C3A APCDD1L KAT2A IKBKB TCERG1 RAPSN ARID2 LRRTM2 SCYL2 INSM2 CHST2 ANKK1 CPO NLGN2 STK24 SMC4 KIF1A KMT2D CNTNAP4 LHFPL3 CGNL1 SUFU TLR7 PLIN4 ASAP2 WDFY4 SMC3 SLCO1B1 SETD2 ASXL1 VWDE DGKH DNAJB5 DHX15 GON4L SYTL3 KCTD20 KCNQ3 CAPN12 VPS4A DUSP15 ZEB2 VPS18 SBF1 PAQR3 ALG6 ARFGEF3 INPP4A RALGAPA2 SIGLEC9 INTS7 SHANK2 ITGAL ANXA1 BCCIP CD79A DPYSL3 PPP1R3A PGM3 CHD1 ACSM5 ISY1-RAB43 GNL2 ANKHD1 DNAH10 UGT2A3 TSPAN4 IGSF3 OR2B6 NMT1 NCOA5 EMSY CYLD HDAC1 RNF216 DNASE1 CYP26B1 BCHE L1CAM PACS2 MYO18A TGM7 PSG5 RGN DENR LAMA2 SHOX TBX22 ARHGEF4 RDH8 RTCA CACNA1E SYMPK TNRC18 SLFN14 CAPN1 NOC2L DYNC1I1 HIVEP2 ATF4 TEAD1 FTSJ3 NOL6 SERINC2 MPDZ MPHOSPH8 CUL5 PHF3 PAX5 EBAG9 ADAP1 CBL CCT4 FRYL ITGA7 PPFIA1 SYT16 TNPO3 PTPN7 FAM169A SKI FLNB TTF2 ECHDC3 TUBB3 CEP170B SCN1A SASH1 ZW10 SLC35H1 ZMAT5 AGPAT5 H2AZ2 PTEN CDC23 SMAD4 WDFY3 ADCY3 ZMYM6 SMG7 NELL1 SREBF2 MKNK2 DHX57 DBR1 TMEM201 MYH7B MEGF11 TNRC6A PRPSAP2 SART3 PTGR1 CASZ1 SMC6 RBM33 ABL2 TTLL1 ADAMTSL4 HDLBP FAT3 MYH6 ASB16 HNRNPR SPMIP8 ADGRL1 SNED1 CHD9 NME6 EDIL3 DDX23 MED12L OTOGL TSNARE1 TYK2 ABHD5 SRCAP SPATA2 GALNT17 FOXM1 FOCAD RTF1 ANP32D DEPTOR HNRNPK RIC1 PDCD6 SIK1 SYT7 NOTCH3 ECE1 SLC30A5 OR6V1 GNB4 PGRMC1 PPP1R9A DUOX2 ITGA3 KCTD19 RHOT2 ANK2 CDH3 XYLT2 ATP5F1B USP47 WDHD1 TRIM6 TPP2 TENM4 SNAP91 ZNF527 PRKAR1B AGGF1 DDX20 LYSMD1 NFIL3 SLC38A7 PRKD2 CCDC112 PCYOX1 SF3B1 PTBP2 CYP4F3 ESPNL ATP6V1H RAI1 BRCA2 CA5A ANTXR2 KIAA0753 GLIS3 TNNC1 IGSF1 GPAT2 ABCA1 LRCH4 ASB14 TCF7L1 NSD2 GLI2 OLFM3 BRPF3 ZC3H3 AFP METTL14 FGF2 CYP4Z1 PRKCG WWOX PYHIN1 XPO6 RORC PITX1 LRRC75B ADRA2C ACP7 CIBAR2 EIF3J CHRNB1 MDC1 CLASP1 PHLDB1 CRYBA2 MBNL1 DNAH11 LRPAP1 ZDBF2 GLI4 RIMBP2 CPZ LEMD3 DHX9 STX3 MCCC2 RELN CATSPERG EPG5 SLC39A5 DNAJC13 OPRL1 SRBD1 EEF1A2 SLC12A4 RMND1 KMT2C SMARCE1 ITGB1BP2 CCNJL ABCC5 PTPN11 KDR FREM2 PHIP NECAB3 DPF3 KCNA4 LAMA1 OR5B21 MED21 ARPC1B CHD2 SPTBN1 SLC25A6 DYNC1LI2 NEK6 LGR6 SELENOI EMC4 NOP14 POLA2 AGO2 MED4 LONP1 GSE1 RSF1 ADARB1 ITGA5 AFDN ATP1A3 AKR1C2 GUCY1A1 KDM1B CACNA1S CBX5 ZNF461 ABCA2 SRF PCNX3 AAMP FAH DNAH1 CNGB1 XIRP1 ZDHHC22 OR6C2 PLEKHG4B MYBBP1A USF3 ZNF442 KIF21B USE1 KAT6A ATOSB USP54 UPF3B CYTH4 FBXO10 ZFHX3 KIF13B CXADR PPP1R26 DIP2B ABCA4 IKZF1 CNOT6 CR1 GUCA2A RABEP1 DOCK11 RARA PSMC4 SH3YL1 DISC1 SLITRK6 SNRNP200 KCNS1 APBA1 RIC8B JCAD FEZF2 CSDE1 PCDHA13 KANSL1L MECP2 CHGA DSCAM AGAP2 PFKM GRM7 USP34 SPEG GRK6 TTC14 SEC14L1 AKR1B15 TFAP4 ZNF546 FGGY SLC38A8 ABI2 PALS2 RFT1 SLC22A23 PSMC5 CLDND1 KRTAP1-1 AP1G1 APOA2 NCAM1 DCDC2B LAMC3 MYO9B CASK SETD7 NELFB CEP135 KCTD16 IL16 CPT1B CCM2 OR11L1 PYGL GDI1 VPS25 SOX10 ZSWIM4 POLR2B SLC6A8 DNAH12 SCUBE1 NCAPD2 G3BP1 NFIA ZNF292 RTP2 RIGI LIPT2 OXR1 PAFAH2 H2BC11 JARID2 ARHGEF3 MYO1D MFRP MMRN2 KCND3 PHRF1 AMY2B TEKT3 FLII NR4A2 TPK1 MYORG CARS2 TRABD SORL1 EBF2 VWCE ERI1 POLD1 TMEM42 PCDH17 PLA2G12B BCORL1 MUSK PRAME APLF SEMA3E LAMB1 VCL EDEM2 PSEN1 RP2 MSH2 CD1A CFAP74 FLVCR1 PIWIL3 PDK2 ZFYVE26 JMJD1C ABCA8 DEAF1 CAMK1D TMEM218 KIF24 SOAT1 MAP4K1 KLHL17 C3 WNT9B MTMR9 NUCB2 KDM3A ASPHD2 JAK1 KDM5C TMEM52 LRP5 ADGRL2 CRKL HS3ST6 ADGRE1 NUAK1 GART MAPK8IP1 EPHB1 BRWD1 CSTF3 CDH5 HEPHL1 ZNF451 SPATS1 PLXNA2 KIAA0319L TRIM66 LYSET ADCY2 TCTN2 SLC25A29 GABRB1 CCSER2 COL23A1 HNRNPAB PIEZO2 ESS2 CNPY2 ZBTB48 ZFAND5 BRD1 ERBIN TMEM178A CCDC28B KRT24 KLHL12 DMXL1 ABCA13 IQGAP3 RFWD3 EDC3 NCKAP1L MORC3 TBC1D8B KRT71 QTRT1 KLC2 LMTK2 MGAT4B ATP10A NBEAL2 CDHR2 WDR81 ACTR6 PIWIL4 KIF14 RB1CC1 HPF1 GABRG2 CSNK1E CLASP2 MROH7 DCUN1D3 COL11A1 TBCB DMRT2 LEO1 CCDC27 GPR171 NKIRAS2 GRK4 PIK3C2A GADD45B WASF3 MTF2 MEF2C LDLR EPS15L1 AGBL5 SPTY2D1 PDE6C PSMD12 MYO18B KBTBD4 LUC7L CAP2 BTNL9 PKNOX2 TMPRSS2 DOCK2 CDK18 CPS1 IL27RA TTLL3 ITGB3 ATP2B2 REPIN1 SLC6A1 AIFM1 MITF KCNQ2 CTR9 MLH1 ZNF382 PPAN-P2RY11 SCAPER DUOX1 RASAL3 HDAC7 GALNT18 GRIA2 TMTC2 NBEA WWP2 PIKFYVE GPS1 UTP20 EBF3 LDB3 MECOM ACSL3 UBR4 MYT1L TLE3 TRPS1 C4BPB ZNF627 KANK1 CYTIP SLC22A9 RGS7 CLCN4 QRICH1 HDAC9 FAM222A ZYX CFTR RNF167 CD200R1 UPF1 RGS1 MAMLD1 DENND4C BRD3 KRT80 DLGAP2 NFATC2IP ERCC6L2 SPTLC2 SLC5A3 PPM1B RGL1 BIN3 SYNM NT5C2 GLYAT PLCH1 LMOD1 ANKRD27 KCTD14 PCSK4 VPS16 MDN1 PITRM1 SCP2 USP46 SDK2 DACT1 CCDC90B DYNC2H1 UNC45B HEATR5B ZNF423 APC2 PSEN2 INPP4B SCYL1 MYD88 ATP1A1 BRSK1 CD151 SPTAN1 GRM4 CHMP4A TRAK2 YTHDC1 KCNH7 GALNT3 GDF5 RNF38 SEC14L5 BAP1 AGPAT3 KANSL1 A2M SRRM1 SUGT1 DIP2C SGTB STAT1 KDM1A MBD2 C1R SLC5A9 SETX PTPRK TTC27 MCOLN3 KLHL36 MED12 PRRC2C ZBTB21 TPCN1 TMPRSS6 PSMG4 BMP1 TANC2 PORCN PIK3R2 MMP15 RAB11FIP2 MAP2K7 KIFC3 PLEKHO1 NAALAD2 ACLY SEC23A C11orf87 UBXN2A SERBP1 CPM TMEM87B NEXMIF ACE ENPP2 KRT75 PRPS2 SNAP29 AFF4 SZT2 RGS22 NPFFR2 XYLT1 ARHGAP32 ZBTB41 VPS39 ST7 PSMD8 ANKEF1 ABHD12 CGGBP1 ANTXR1 WDR35 GAL3ST1 GTPBP4 DDX3X CCPG1 SAXO6 PMEL SPTB PRSS53 KANK2 RAB30 IGSF9B SRPRA SEMA3F SCMH1 ZMYND10 HSPE1-MOB4 CHSY1 ABCF1 LTBP1 SENP7 RPGRIP1L MMP8 AHI1 LATS1 SPECC1L ZBTB34 NHSL1 DLX3 RPE65 ZNF780B VPS35L MAP2K6 RBM27 PPP5C CYP27B1 GLRX3 FANCA GSAP KRT81
